Paper: PMC11743350
Source: Rummagene, which extracts columns of genes from supplementary tables. Genes are given as human symbols even where the study used another organism, and not in the table's order.

Column: mmc4.docx-0-Gene_symbol
Genes (5): HES2 RUNX2 SLC1A6 SLC7A6 TEAD4
